Paper: PMC5590926
Gene lists read by software from the paper's tables and supplementary files (Rummagene). Names were converted to human gene symbols, whatever the organism studied; row order is not kept.

Column: pone.0184372.s002.docx-0-Parameter
Caption: to the Cox proportional hazards model to assemble the 18-gene scoring algorithm (S1 and **S2**)  Hazard ratio composition of the 18-gene scoring algorithm: Univariate analysis versus multivariate analysis.A hazard ratio of <1 was counted as one point in multivariate analysis.(DOCX)  Click here for additional data file
Genes (17): BLM BUB1B CCNB1 CCR1 DDX39A DTX2 EEF1A1 ENSA MMP15 NFATC2IP OBSL1 PIM1 RCHY1 STIL TCF3 TPX2 TRPV6

Column: pone.0184372.s001.docx-0-GENE_U95
Caption: weight according to the Cox proportional hazards model to assemble the 18-gene scoring algorithm (**S1**)  Eighty-four probesets in 30 genes of interest.(DOCX)  Click here for additional data file
Genes (11): BLM CLCA2 CLK3 EEF1A1 LHB OBSL1 PGD RCHY1 TCF3 TPX2 TRPV6

Column: pone.0184372.s001.docx-0-GENE_U95_1
Caption: weight according to the Cox proportional hazards model to assemble the 18-gene scoring algorithm (**S1**)  Eighty-four probesets in 30 genes of interest.(DOCX)  Click here for additional data file
Genes (17): BUB1B CCNB1 CCR1 CEBPG CKAP5 DDX39A DTX2 ENSA FYN GPS2 MMP15 NFATC2IP PALM2AKAP2 PIM1 PSMB10 STIL YWHAB
